Paper: PMC11240392
Gene lists read by software from the paper's tables and supplementary files (Rummagene). Names were converted to human gene symbols, whatever the organism studied; row order is not kept.

Column: cancers-16-02357.nxml-Table_2-Gene
Genes (31): AKIRIN1 ARHGAP22 ASPA ATP8B4 DIP2C EDARADD ENO1 KLF14 KPNA4 MECOM MSI2 NFKB1 NHLRC1 OPALIN P2RX3 PBX1 POU5F1 PPP1R17 PSMD3 PURB RIPPLY3 RPN1 SELP SMARCC1 TERT TMEM121B TPMT UBASH3B ZFHX3 ZFP57 ZNF25
